Paper: PMC5453329
Source: Rummagene, which extracts columns of genes from supplementary tables. Genes are given as human symbols even where the study used another organism, and not in the table's order.

Column: supp_gr.214221.116_Supplemental_Table_S15.xls-S15A-Supplemental_Table_S15A_Association_between_motifs_and_DEGs_along_with_motifs_with_similar_Tomtom_scores
Caption: Supplemental Material
Genes (33): ESRRA TBXT CTCF IRF4 EBF1 REST NR2F1 ZSCAN4 NFIA ZNF784 FOXO1 TEAD1 PRDM4 THRB NFYA PAX1 TCF4 MEF2A HNF4A HSF1 RARA ESR2 PITX1 CUX1 SRF NFKB1 SOX18 SMAD3 E2F7 NR4A2 ZEB1 DUXA SOX9

Column: supp_gr.214221.116_Supplemental_Table_S15.xls-S15B-Supplemental_Table_S15B_Association_between_motifs_and_DAP-DEGs_along_with_literature_evidence_of_pioneer_factors
Caption: Supplemental Material
Genes (17): NFIL3 SPDEF BRCA1 LHX6 POU4F1 ELK1 IRF7 CEBPA ELK4 TFAP2A RFX2 GABPA POU3F1 TBX19 MEIS1 MTF1 ZNF282
